Paper: PMC3269610
Source: Rummagene, which extracts columns of genes from supplementary tables. Genes are given as human symbols even where the study used another organism, and not in the table's order.

Column: ijbsv08p0272.nxml--Gene
Caption: our understanding of human skeletal diseases caused by mutations related to TGF-β/BMP signaling (Table **2**)  TGF-β/BMP mutations involved in human diseasesALK2NOGGIN(NOG)SOSTBMP15BMPR-IIGDF5BMPR1Bconserved regulatory element downstream of BMP2BMPRIATGF-β 1
Genes (6): ACVR1 BMP15 BMPR1B BMPR2 GDF5 SOST
